Gene lists read by software from the paper's tables and supplementary files (Rummagene). Names were converted to human gene symbols, whatever the organism studied; row order is not kept.

Genes (11): CTLA4, BACH2, CCR2, CD69, CCR3, IKZF1, SMARCE1, IL2RA, CLEC16A, PTPN2, IL7R
Column: 13072_2022_456_MOESM3_ESM.xlsx-Table_S3-NearestGene
Caption: From the 1228 fine-mapped T1D-associated SNPs, we identified **3**  Additional file 3. Table S3–S10

Genes (39): SMARCE1, CLEC2B, LIF, CXCR6, CLEC2D, RTP3, LRRC2, KLRF1, TSLIG3B, CD69, KRT24, ASCC2, KLRB1, IL2RA, THOC5, CCR3, CLEC1B, LMBRD2, ALS2CL, IL7R, SEC14L3, CLEC12B, PFKFB3, NIPSNAP1, RASGRP1, CCR1, FYCO1, CRIPTO, BACH2, CCRL2, CABP7, FIGNL1, CTLA4, LIMD1, MTMR3, CLEC12A, UQCR10, ZMAT5, CCR2
Column: 13072_2022_456_MOESM3_ESM.xlsx-Table_S3-eGenes_Target_genes_which_expression_are_affected_by_eQTLs
Caption: From the 1228 fine-mapped T1D-associated SNPs, we identified **3**  Additional file 3. Table S3–S10

Genes (33): SPMIP7, RASGRP1, CCR5, ZPBP, CCR1, CLEC16A, IKZF1, FSIP1, LIF, FYCO1, SPEF2, HORMAD2, RAPH1, CCR7, SEH1L, CCR3, RBM17, PFKFB3, PTPN2, RMI2, CTLA4, CD28, ICOS, BACH2, SLC6A20, CLEC2D, TSLIG3B, XCR1, SOCS1, CXCR6, CAPSL, IL2RA, CCR2
Column: 13072_2022_456_MOESM3_ESM.xlsx-Table_S3-interactingGenes; 13072_2022_456_MOESM3_ESM.xlsx-Table_S4-InteractingGenes
Caption: From the 1228 fine-mapped T1D-associated SNPs, we identified **3**  Additional file 3. Table S3–S10

Genes (8): NFATC2, SIX3, KLF16, ZNF384, YY1, FOXA2, MEF2C, NFATC3
Column: 13072_2022_456_MOESM3_ESM.xlsx-Table_S8-Factor
Caption: From the 1228 fine-mapped T1D-associated SNPs, we identified **3**  Additional file 3. Table S3–S10

Genes (33): CD48, ANKRD55, SLAMF1, RSPH3, IL33R, LOC112267968, ETS1, LY9, VANGL2, EZR, IL1R2, MAP4K4, IL18R1, RBM17, IL36R, IL6ST, SESN3, SMAD3, CD244, RAPH1, IL18RAP, TAGAP, TOX2, IL2RA, FLI1, RNASEH2B, IL1R1, SYTL3, MAF, ELMO1, ENDOD1, SRSF8, PFKFB3
Column: 13072_2022_456_MOESM3_ESM.xlsx-Table_S9-InteractingGenes
Caption: From the 1228 fine-mapped T1D-associated SNPs, we identified **3**  Additional file 3. Table S3–S10

Genes (12): IL7R, BACH2, CLEC16A, IL2RA, SMARCE1, CD69, HORMAD2, CCR3, PTPN2, RASGRP1, CTLA4, IKZF1
Column: 13072_2022_Article_456.nxml--Nearest_locus_linear_distance
Caption: From the **1**  T1D 3DFAACTS SNPs identified using the 3DFAACTS-SNP filtering workflow from T1D fine-mapping SNPsCTLA4CCR3TssAFlnkEnhIL7RBACH2✓IKZF1IL2RACD69RASGRP1CLEC16ASMARCE1PTPN2HORMAD2

Paper: PMC9244893
